Paper: PMC8928698
Gene lists read by software from the paper's tables and supplementary files (Rummagene). Names were converted to human gene symbols, whatever the organism studied; row order is not kept.

Column: 13148_2022_1259_MOESM1_ESM.xlsx-Overview_table-Spalte4; 13148_2022_1259_MOESM1_ESM.xlsx-table_2_variants-Gene; 13148_2022_1259_MOESM1_ESM.xlsx-imprinting_signature-Gene
Caption: defects, namely gain or loss of methylation (GOM or LOM) at an imprinting center [**1**]  Additional file 1. Overview on all cases, MLID patterns and list of references reporting on MLID associated maternal or fetal variants
Genes (11): ARID4A KHDC3L NLRP2 NLRP5 NLRP7 OOEP PADI6 UHRF1 ZAR1 ZFP57 ZNF445

Column: 13148_2022_1259_MOESM1_ESM.xlsx-Maternal_reproduction-Gene
Genes (5): KHDC3L NLRP2 NLRP5 NLRP7 PADI6
